Gene lists read by software from the paper's tables and supplementary files (Rummagene). Names were converted to human gene symbols, whatever the organism studied; row order is not kept.

Genes (33): AURKA BRCA1 CCNE2 CDC25A CDC6 CDT1 E2F1 E2F2 E2F3 E2F4 E2F5 E2F6 E2F7 E2F8 GABPA GABPB1 ITGB1 MCM2 MCM3 MCM4 MCM5 MCM6 MCM7 MED1 MYC OGFOD1 PCNA POLA1 PRIM2 RRM2 SP1 TYMS YES1
Column: oncotarget-06-19528-s003.xlsx-data-관심_gene_list
Caption: genes as those with at least 2-fold higher or lower expression, respectively (Fig. 3A, **Supplemental Table S2**)

Genes (32): AURKA CCNA2 CCNB1 CCNB2 CCND1 CCNE2 CDC25A CDC25C CDK1 CDK2 CDK6 E2F1 E2F2 E2F3 E2F4 E2F5 E2F6 E2F7 FOXM1 LIN37 LIN52 LIN54 LIN9 MYBL2 NFYA NFYB NFYC OGFOD1 PTTG1 RRM2 SKP2 TYMS
Column: oncotarget-06-19528-s002.xlsx-Sheet1-18s_rRNA
Caption: and normalized to 18s rRNA using the 2−ΔΔCT method. The primers are listed in **Supplemental Table S1**

Genes (394): ABCA1 ABCC3 ABITRAM ABTB1 ACOX2 ADAP1 AHNAK AHNAK2 AHR AKAP12 AKIRIN1 AKR1C3 AKR1C4 ALDOC ANGPTL2 ANGPTL4 ANKRD10 ANKRD36B ANKRD40 ANKRD46 APH1B ARFGEF2 ARHGAP12 ARID3A ARID3B ARIH1 ASB13 ASS1 ATF2 ATG2A ATOSB ATP6V0A1 ATXN3 AVL9 B3GALNT2 BCDIN3D BCKDHA BHLHE40 BIRC3 BLOC1S4 BMAL1 BMF BRAF BROX BSDC1 C1QTNF1 C6orf141 CALCOCO1 CAPRIN2 CAST CCDC50 CCL20 CCL3L3 CD276 CD58 CEBPB CEBPD CFB CHD2 CHMP1B CLCN7 CLDN1 CLDN7 CLIP2 CMTM3 COL17A1 COL6A1 COXFA4L3 CPOX CPXM1 CREBRF CSF1 CSF2 CSGALNACT2 CSNK1D CST1 CTSL CTXN1 CYP1B1 CYSTM1 CYTH1 DDA1 DDI2 DDR1 DDRGK1 DDX60 DEXI DHDH DNAAF3 DNAJB2 DNAJC5 DNAL1 DNER DPH3 DSE DUSP1 DUSP16 DUSP5 DYNC2LI1 DYNLRB1 DYRK2 EBI3 EEA1 EGLN1 EGR1 ELF1 ELK4 ELMOD2 EPOR ERRFI1 FAM89B FAM91A1 FBXL20 FCGBP FEM1B FHIP2A FOXO4 FOXQ1 FRMD8 FSCN1 G0S2 GABARAPL1 GBP2 GFPT2 GJB2 GLMP GLS GOLGA7B GOLGB1 GPSM1 GRINA GSK3B GSN H2AC18 H2AC19 H2AC20 H2AC6 H2BC12 H2BC21 H2BC5 H4C8 HBB HBP1 HERC5 HERC6 HFE HINT3 HIPK3 HIVEP1 HLA-B HLA-E HLA-F HMGA2 HOXD1 IDS IFI16 IFI27 IFI44 IFIH1 IFIT1 IFIT2 IFIT3 IFITM1 IFITM2 IFITM3 IGFBP6 IL1A IL1B IL24 IL32 IL7R INO80B IRAK2 ISG15 ISG20 ITGA2 ITGA5 ITGB4 JARID2 JMY JUND JUP KCTD5 KDM3A KHNYN KIF3C KLF4 KLF6 KLF9 KLHL21 KLHL36 KLRC2 KLRC3 KPNA5 KYNU LAMA5 LAMC2 LARP6 LDAF1 LGALS3 LHFPL4 LIPG LONRF3 LRFN3 LY96 MAD1L1 MAP1LC3A MAP3K7CL MAPK1 MCL1 MED19 MEF2A MEF2D MEGF6 METRNL MIMS1 MMP1 MMP3 MPZL1 MT1X MTMR11 MUC1 MXD4 MYC N4BP2L2 NACC2 NAMPT NCF2 NDRG1 NECAP2 NEU1 NINJ1 NR2C2 NR2F6 NTN4 OASL OCEL1 OPN3 OSBPL8 P4HA2 PAFAH1B2 PANX1 PAX8 PCMTD2 PCNX1 PFKFB4 PGAP6 PHC3 PHLDA1 PIP5K1C PLA2G4C PLCD3 PLCG2 PLEK2 PLEKHB2 PMAIP1 PMP22 PNKD PPP2R5B PPT2 PRMT2IP PRSS3 PSEN2 PTGES PTGS2 PTPN21 RAB31 RALGAPB RALGDS RALGPS2 RASAL2 RBMS1 RBMS2 RELB REPS2 RESF1 RHBDF1 RHOB RILPL1 RIOK3 RND3 RNF103 RNF149 RNF19B RNF217 RNF44 RRAGD RSPH3 S100A13 S100A16 S100A3 SAMD4A SAMD9 SC5D SCD SCG2 SCG5 SCO2 SDHAF2 SEC14L1 SENP5 SERPINE2 SERTAD1 SFR1 SGK1 SIRT4 SLC22A4 SLC25A37 SLC31A2 SLC38A2 SLC38A9 SLC4A7 SLITRK4 SMIM14 SOD2 SOS1 SPAG9 SPNS2 SPRY2 SPRY4 ST7L STARD10 STING1 STX11 STX3 STX4 STX7 TAB3 TAGLN2 TCP11L2 TFPI2 TICAM1 TIMP1 TIMP2 TIPARP TLCD5 TLE3 TM4SF19 TM7SF2 TMC6 TMED4 TMEM132A TMEM150A TMEM158 TMEM170A TMEM217 TNFAIP3 TNFRSF10A TOM1 TPRG1L TRAF1 TRAF3 TRAPPC6B TRIB1 TRIM33 TRIM8 TSC22D1 TSLIG2 TSPAN31 TST UBALD1 UBE2H UBR1 UBR2 UBR3 UBTD2 ULK1 USP36 VAMP4 VASN VAT1 VEGFA VEGFC VHL VRK2 VRK3 WBP2 WDR33 WDR45 WFDC3 WHR1 XKR8 YIPF4 YPEL3 ZBTB34 ZBTB42 ZC3HAV1 ZMIZ2 ZNF143 ZNF358 ZNHIT1 ZPR1 ZSCAN29 ZSWIM4
Column: oncotarget-06-19528-s004.xlsx-g1s_down_txt-ogfod1KD_upregulated_genes
Caption: genes (Fig. 3B). In addition, G1/S- and G2/M (G2)-related genes decreased significantly (Fig. 3C, **Supplemental Table S3**)

Genes (528): ACAT2 ACSL4 ACTG1 ADAM9 ADAMTS6 ADD3 ADK AHCTF1 AKAP11 AMY1A ANKRD28 ANLN ANOS1 ANXA3 AP1M1 AP1M2 APBB1IP APMAP APOBEC3B ARHGAP11A ARHGAP11B ARHGAP19 ARHGAP33 ARHGEF10 ARL4A ARMCX2 ARSB ASB9 ASF1B ASNS ASPM ATAD2 ATG5 ATP2A2 AURKA AURKB AXL AZIN1 B3GALNT1 BABAM2 BARD1 BCAT1 BDNF BIRC5 BLM BORA BUB1 BUB3 C1orf21 C9orf40 CA2 CALD1 CAMSAP2 CAPN11 CAPN2 CAV2 CAVIN2 CBFB CCDC190 CCDC34 CCN2 CCNA1 CCNA2 CCNB1 CCNB2 CCNE2 CCNF CCP110 CCSER2 CD74 CDC20 CDC25A CDC25C CDC45 CDC50A CDC7 CDCA2 CDCA3 CDCA4 CDCA5 CDCA7 CDCA7L CDCA8 CDH4 CDIN1 CDK6 CDKN3 CDT1 CENPA CENPE CENPF CENPK CENPM CENPN CENPQ CENPU CENPW CEP44 CEP55 CERS6 CHAF1B CHD9 CHPT1 CHST4 CHST7 CHSY3 CILK1 CKAP2 CKAP2L CKS1B CKS2 CNKSR3 CNTRL COBLL1 COCH COL12A1 COL8A1 COPS5 COX20 CPD CPSF6 CROT CST7 CTSV DCK DCP2 DCUN1D4 DDIAS DDX18 DDX46 DEPDC1 DEPDC1B DHX29 DIAPH3 DIS3L DLGAP5 DLK2 DMBT1 DONSON DSCC1 DSG2 DSN1 DTL DUT DYSF E2F2 EDN1 EEF1A1 EFEMP1 EIF2S2 EIF4EBP2 EIF5A2 ENC1 ENOPH1 ENPP1 EPDR1 ERCC6L ERLIN1 EXO1 EXOC2 EZH2 F3 FAF2 FAM111A FANCD2 FANCG FANCI FAR1 FARP1 FAT1 FBLN1 FBP1 FBXO5 FEN1 FGF1 FKBP1A FNDC3B FOXM1 FRMD6 FSTL1 FUT4 FZD6 FZD7 G2E3 G3BP1 GAS2L3 GAS6 GCA GCLM GCNT1 GCNT2 GGH GHITM GINS2 GINS3 GINS4 GLCE GMDS GMFB GMNN GOLT1B GPSM2 GPX3 GPX8 GTSE1 GXYLT1 H4C3 HADH HAS2 HASPIN HAT1 HAUS4 HAUS8 HELLS HJURP HLA-DMA HLA-DMB HLA-DPA1 HLA-DRA HLTF HMGB2 HMGN2 HMMR HNMT HNRNPA0 HNRNPC HNRNPDL HNRNPH3 HNRNPU HPS3 HSPA5 IFT25 IGFBP7 IKBIP INIP IPO5 IRX3 ISOC1 ITGAV ITGB1 ITGB3BP JPH1 JPT1 KAT2B KIF11 KIF14 KIF15 KIF18A KIF20A KIF20B KIF22 KIF23 KIF2C KIF4A KIFC1 KISS1 KNTC1 KPNA2 KPNA3 LANCL1 LBR LEF1 LEPROT LIG1 LIMCH1 LIMS1 LITAF LMNB1 LNPK LOXL4 LPP LRP8 LRRC20 LRRCC1 MAD2L1 MAK16 MAMDC2 MARVELD2 MASTL MATN2 MCM10 MCM2 MCM3 MCM4 MCM6 MCM7 MED14 MELK METTL4 MIS18BP1 MKI67 MND1 MOXD1 MPP4 MSRB3 MTBP MTDH MYBL1 MYH10 MYO10 MZT1 NAA15 NAA50 NASP NBN NCAPD2 NCAPD3 NCAPG NCAPG2 NDC1 NDC80 NEDD4L NEIL3 NEK2 NELL2 NEXN NIBAN1 NINJ2 NIPAL3 NLRP3 NMU NNT NQO1 NR2F2 NRGN NRP1 NUDT21 NUF2 NUSAP1 OAT OGFOD1 OIP5 OXCT1 P3H2 PABIR2 PABPC4L PAICS PAPSS2 PARP1 PARPBP PBK PCK2 PCLAF PCNA PDCD6IP PDGFC PGM2 PHF19 PHKB PIMREG PIR PKD2 PLAC8 PLAT PLEKHA6 PLK1 PLK4 PLS1 PNMA8A POGLUT3 POLA1 POLA2 POLE2 POLQ POLR3G PPIA PPP1CB PRC1 PRICKLE1 PRIM1 PRKAR1A PRKCA PRKCE PRKCH PROSER2 PRR11 PRTFDC1 PSAT1 PSPH PSRC1 PTP4A1 PTTG1 PXDN RAB21 RACGAP1 RAD51AP1 RAD54B RAN RBL1 RBM12 RBM24 RBM7 RCCD1 RCN2 REEP1 REEP5 RFC3 RFC5 RGMB RIMS2 RMI1 ROR1 RPS6KA4 RRM1 RRM2 RUMY4 RWDD4 SAAL1 SACK1D SDC1 SEC62 SEPHS1 SERINC2 SERTAD4 SFT2D1 SGO1 SGO2 SH3BGRL SH3RF2 SHISA2 SHMT1 SHTN1 SKA2 SKA3 SKP1 SKP2 SLAIN2 SLC35E3 SLC44A1 SLC44A2 SLC7A2 SLC7A5 SLTM SMARCA2 SMC2 SMC4 SMC6 SNAPC1 SNCAIP SNRNP200 SNX16 SPAG5 SPANXA2 SPANXB1 SPC24 SPC25 SPDL1 SPIN4 SRBD1 SRGN SRI SRPX SRSF3 SRSF6 SRSF7 SSR3 STIL STK39 STMN1 SYBU TACC1 TACC3 TAGLN TAP2 TAPT1 TBC1D31 TCEAL3 TCEAL9 TCF19 TEDC2 TFAM TFRC THBS1 TIMELESS TIMM10 TK1 TM7SF3 TMEM116 TMEM14A TMEM18 TMEM245 TMEM64 TMEM71 TMEM97 TMPO TNFRSF1B TNFRSF6B TNPO1 TOP2A TPX2 TRA2B TRAM1 TRAPPC1 TRDMT1 TRIM6 TRMT5 TROAP TSEN15 TTC8 TTK TUBA1A TUBA1C TUBA3D TUBB TUBB4B TYMS UBASH3B UBE2C UBE2G1 UBE2J1 UBE2T UBR7 UCP2 UGGT1 UHRF1 UNG USP1 USP13 USP14 USP47 VPS36 WDR35 WDR62 YES1 YRDC ZNF239 ZNF680 ZWINT
Column: oncotarget-06-19528-s004.xlsx-g1s_down_txt-ogfod1KD_downregulated_genes
Caption: genes (Fig. 3B). In addition, G1/S- and G2/M (G2)-related genes decreased significantly (Fig. 3C, **Supplemental Table S3**)

Genes (32): ATAD2 BARD1 CCNE2 CDC25A CDT1 CENPU CHAF1B CHD9 CROT DONSON DUT E2F2 EXO1 HELLS IRX3 MASTL MCM10 MCM2 MCM3 MCM4 MCM6 PCNA PRKCE PTP4A1 SDC1 SHMT1 SLC7A2 SMARCA2 TCEAL9 TCF19 UHRF1 UNG
Column: oncotarget-06-19528-s004.xlsx-g1s_down_txt-G1_S_ogfod1KD_downregulated_genes
Caption: genes (Fig. 3B). In addition, G1/S- and G2/M (G2)-related genes decreased significantly (Fig. 3C, **Supplemental Table S3**)

Genes (15): CA2 CDT1 H4C13 H4C2 H4C3 H4C4 H4C5 KNTC1 PCLAF PRIM1 RRM2 SLC35E3 SMARCA2 TACC1 TCF19
Column: oncotarget-06-19528-s004.xlsx-g1s_down_txt-S_ogfod1KD_downregulated_genes
Caption: genes (Fig. 3B). In addition, G1/S- and G2/M (G2)-related genes decreased significantly (Fig. 3C, **Supplemental Table S3**)

Genes (33): ACSL4 ANLN ARHGAP11A ARHGAP19 ARL4A CALD1 CCNF CDCA2 CENPA CENPE CKAP2 DCP2 DEPDC1 ENC1 FBXO5 HMGB2 HMMR KIF11 KIF18A KIF23 LBR METTL4 NUSAP1 PLK4 RACGAP1 SGO1 SNAPC1 SPC25 TMPO TOP2A TROAP TTK UBE2C
Column: oncotarget-06-19528-s004.xlsx-g1s_down_txt-G2_ogfod1KD_downregulated_genes
Caption: genes (Fig. 3B). In addition, G1/S- and G2/M (G2)-related genes decreased significantly (Fig. 3C, **Supplemental Table S3**)

Genes (45): ANXA3 ASPM ATP2A2 BUB1 BUB3 CCNA2 CCNB1 CCNB2 CDC20 CDC25C CDCA3 CDCA8 CENPF CHST7 CKS2 DEPDC1 DEPDC1B GAS2L3 GPSM2 GTSE1 HNRNPDL JPT1 KIF11 KIF20A KIF2C KIF4A KPNA2 LRRC20 MKI67 MYO10 NEDD4L NEK2 OIP5 PLK1 PRC1 PTTG1 PTTG2 RACGAP1 SGO2 SPAG5 TACC3 TPX2 UBE2G1 UBE2S USP47
Column: oncotarget-06-19528-s004.xlsx-g1s_down_txt-G2_M_ogfod1KD_downregulated_genes
Caption: genes (Fig. 3B). In addition, G1/S- and G2/M (G2)-related genes decreased significantly (Fig. 3C, **Supplemental Table S3**)

Genes (13): ANKRD28 ARHGEF10 BIRC5 BUB3 CBFB CDKN3 CKS1B FZD7 HMGB2 HMMR HSPA5 PPP1CB RBM12
Column: oncotarget-06-19528-s004.xlsx-g1s_down_txt-M_G1_ogfod1KD_downregulated_genes
Caption: genes (Fig. 3B). In addition, G1/S- and G2/M (G2)-related genes decreased significantly (Fig. 3C, **Supplemental Table S3**)

Genes (1505): AADAC ABCG4 ABTB1 ACACA ACOT13 ACSL3 ACSL4 ACYP1 ADAMTS1 ADAMTS3 ADAMTSL3 ADAT1 ADCK2 ADCY1 ADCY6 ADGRB1 ADGRB3 ADGRG6 ADIRF ADORA2B ADRB2 AFF1 AFG2B AGFG1 AGGF1 AHI1 AHNAK AIFM2 AIMP1 AKAP5 AKIRIN2 ALG10 ALPK1 AMD1 AMDHD2 AMIGO2 AMOTL1 AMPH AMY2B ANGPT2 ANK3 ANKEF1 ANKRA2 ANKRD26 ANKRD28 ANKRD49 ANKRD9 ANLN ANO8 ANP32E ANTXR2 ANXA1 ANXA3 AP1G1 AP1S1 AP1S2 AP2A2 AP2B1 AP3M2 APBB3 APC2 APOBEC3C APOBEC3F APOL6 APPBP2 AREG ARHGAP11A ARHGAP19 ARHGAP20 ARHGAP25 ARHGEF10 ARHGEF19 ARHGEF39 ARID3B ARIH2 ARL4A ARL5B ARL6IP1 ARL6IP6 ARL8B ARMC7 ARMC8 ARPC5L ARRDC3 ASB13 ASB14 ASB7 ASCC3 ASH1L ASIC1 ASPH ASPM ASTE1 ATAD2 ATAT1 ATF3 ATF5 ATF7IP2 ATG2B ATG3 ATG7 ATL2 ATP1B1 ATP23 ATP2A2 ATP6V0E2 AURKA AVIL AZI2 AZIN2 B2M B3GALT6 BAALC BAG3 BAIAP2 BAMBI BANP BARD1 BBC3 BBS4 BBX BCAR3 BCL11A BCL11B BCL2 BCL2L11 BCL6 BCL7A BCLAF3 BCORL1 BDKRB1 BEX4 BFAR BHLHE41 BIN1 BIRC3 BIRC5 BMF BMP7 BOD1L1 BPGM BRCA1 BRCA2 BRD3 BRD4 BRD8 BRI3BP BRIP1 BTBD10 BTBD3 BTBD7 BTG3 BTN2A1 BTN2A2 BTN3A3 BTRC BUB1 BUB1B BUB3 C19orf25 C1GALT1 C1QTNF2 C2CD4C C6orf62 CA2 CABYR CACNA1C CALD1 CALM2 CALU CAMK4 CAPN14 CAPS2 CARD14 CARD9 CASP2 CASP6 CASP8AP2 CBFB CBLB CCIN CCN1 CCNA2 CCNB1 CCNB2 CCND3 CCNE1 CCNE2 CCNF CCNK CCR7 CCT4 CD200 CD247 CDC20 CDC25A CDC25B CDC25C CDC27 CDC40 CDC42EP2 CDC45 CDC6 CDCA2 CDCA3 CDCA8 CDH10 CDH18 CDH24 CDKL2 CDKN1A CDKN1C CDKN2C CDKN2D CDKN3 CDO1 CDR2 CDT1 CDV3 CDYL CEACAM1 CEBPA CELSR1 CEMIP CENPA CENPE CENPF CENPI CENPQ CENPU CEP295 CEP55 CEP68 CFAP45 CFLAR CHAF1A CHAF1B CHD7 CHD9 CHDH CHEK1 CHIC2 CHKA CHMP1B CHRNA10 CHST6 CHST7 CIP2A CISH CIT CKAP2 CKS1B CKS2 CLCN2 CLDN12 CLDN9 CLEC2B CLEC4A CLEC4D CLK1 CLK4 CLMP CLN8 CLPX CLSPN CLTC CMTM3 CNBP CNNM3 CNOT4 CNTROB COA6 COG5 COL27A1 COL4A1 COL4A4 COQ7 COQ8A COX7B CPA3 CPM CPNE8 CRACD CREB5 CREBL2 CRIP2 CRLF3 CROT CSAD CSNK1D CSPG4 CSRNP2 CSTF1 CSTF2T CTDSP1 CTNNA1 CTNNB1 CTNNBIP1 CTNND1 CTRL CTSK CTSZ CTTNBP2 CXADR CXCL8 CXXC4 CYP1A1 CYP26B1 CYP2R1 CYP2U1 CYTH2 DAAM1 DCAF7 DCBLD2 DCLRE1B DCLRE1C DCP2 DDAH1 DDHD1 DDIT3 DDX10 DDX11 DDX17 DDX52 DEFB103A DEPDC1 DEPDC1B DGAT2 DGCR8 DHFR DHX32 DHX58 DIDO1 DISC1 DLG1 DLGAP1 DLGAP4 DLGAP5 DLX4 DMRTA1 DNAJA1 DNAJA4 DNAJB1 DNAJB4 DNAJB6 DNAJC3 DNM3 DOCK11 DOCK7 DOK6 DONSON DPF3 DRAP1 DRD2 DSCC1 DSN1 DSP DTNA DTX3L DUSP1 DUSP10 DUSP6 DUT DYNLL1 DYRK2 DZIP3 E2F1 E2F2 E2F5 E2F7 EAF2 ECT2 EDA EFCAB14 EFNA1 EFNA3 EHD1 EHMT2 EIF1B EIF3F EIF3J EIF3L EIF4E EIF5 ELAVL2 EMILIN2 EMSY ENC1 ENPP4 ENPP5 EPB41L4B EPB41L5 EPC1 EPHB3 ERC1 ERCC6L2 ERLIN2 ERN1 ERRFI1 ESPL1 ETS2 EVI2A EVI5 EXO1 EXOC8 EXPH5 EYA3 EZR F11R F2RL2 FAIM2 FAM110A FAM117B FAM120C FAM171B FAM20C FAM3C FAM89B FAM8A1 FANCE FANCL FANK1 FAR1 FAXC FBXO22 FBXO32 FBXO4 FBXO5 FCN1 FDFT1 FGF12 FGF13 FGF20 FGF21 FGF5 FGF9 FGFBP3 FGFR2 FGFRL1 FH FIGNL1 FIP1L1 FN3KRP FNBP4 FNDC5 FOSL2 FOXD4 FOXO1 FRAT2 FST FTCD FZD1 FZD7 FZD8 FZR1 G2E3 GAB1 GABPB2 GABRQ GADD45A GALM GALNT10 GALNT13 GAMT GAREM1 GAS2L3 GATA4 GCLC GDAP1 GFOD1 GGA1 GHR GIGYF1 GIT2 GJC2 GK GLCCI1 GLDN GLI3 GLIPR2 GLRB GLS GMIP GNAI1 GNE GNPNAT1 GOLGA4 GOLPH3 GOLPH3L GOT1 GPAM GPANK1 GPD2 GPR155 GPRASP2 GPRC5A GPRC5C GPSM2 GREB1 GRIA1 GRM8 GRPEL2 GSC GSE1 GSTT2 GTF2E1 GTF2E2 GTPBP2 GTSE1 GUCA1B GUCY1A2 GUCY1B1 H1-1 H1-4 H2AC12 H2AC14 H2AC17 H2AC18 H2AC20 H2AC21 H2AC25 H2AC7 H2AX H2BC21 H2BC5 H3C2 H4C13 H4C14 H4C2 H4C3 H4C4 H4C5 HAPSTR1 HAUS6 HBEGF HCN3 HDAC8 HECA HECTD1 HEG1 HELLS HEMK1 HEY1 HHAT HIPK3 HLA-DQB2 HLCS HMGA2 HMGB2 HMGB3 HMGCR HMMR HNRNPA0 HNRNPDL HNRNPF HNRNPH3 HOXA10 HOXA3 HOXA4 HOXA5 HOXA7 HOXB13 HOXB8 HOXB9 HOXC13 HOXD8 HOXD9 HP1BP3 HPS4 HSF2 HSPA1A HSPA1L HSPA4 HSPA5 HSPA6 HSPA8 HSPB8 HSPD1 HSPH1 HUS1B ICA1 ICMT ID2 ID4 IDH1 IER5 IFITM1 IGF1R IGF2BP2 IGF2R IGSF3 IGSF9 IKZF2 IL15 IL17D IL23A IL24 IL4 IL7 INCENP ING5 INSR IP6K2 IRF1 IRF2BP2 IRX3 IRX4 IRX5 ITGAX ITGB8 ITK IVNS1ABP JAK1 JAML JMJD6 JMY JPH3 JPT1 JUNB JUND KANK2 KAT2B KAT6B KATNA1 KCNA1 KCNA6 KCNC1 KCNC3 KCNE5 KCNG3 KCNJ14 KCNJ2 KCTD8 KCTD9 KDM5B KHDRBS1 KIAA0408 KIAA0586 KIF11 KIF13B KIF15 KIF16B KIF18A KIF20A KIF20B KIF21A KIF22 KIF23 KIF26A KIF2C KIF3C KIF4A KIF5B KIFAP3 KIN KIRREL2 KLF11 KLF13 KLF2 KLF5 KLF6 KLF7 KLF9 KLHL18 KLHL22 KLHL24 KLHL41 KLHL7 KLKB1 KMT5B KNL1 KNSTRN KNTC1 KPNA2 KPNA4 KRTAP19-1 KRTAP4-7 L3MBTL1 LACTB2 LAG3 LAMA5 LAMC1 LARP7 LBR LCA5 LCMT2 LCN1 LDLR LGALS8 LHX6 LIFR LIMK2 LIN9 LINGO1 LIPE LIPH LMO2 LMO4 LMO7 LNX1 LRIG3 LRP10 LRRC20 LRRFIP1 LSM14A LTO1 LTV1 LUC7L3 LYN LYPD2 LZTS1 MAF MAFG MAFK MAGED2 MAGEE1 MAGEH1 MAGEL2 MAML1 MAMLD1 MAN1A1 MAN1A2 MAN2C1 MANEA MANF MAP1B MAP3K5 MAPK11 MAPKBP1 MAPRE2 MARCHF1 MARCHF5 MARCHF7 MARK1 MASTL MAT2A MATN1 MBNL2 MBOAT1 MCM10 MCM2 MCM3 MCM4 MCM5 MCM6 MCM9 MEAK7 MECOM MECP2 MED12L MEF2C MEIS1 MEIS2 MERTK MESP1 METTL4 MEX3B MEX3D MFAP3 MGAT5 MIB1 MICU3 MIEF2 MIS18BP1 MKI67 MKNK2 MLLT10 MLYCD MMS22L MNDA MNS1 MNT MOAP1 MOB1B MOSPD2 MPP1 MPV17 MRAS MRC2 MRPS23 MSH2 MSH6 MSMO1 MSX1 MTCL2 MTCP1 MTFR2 MTHFD2 MTM1 MTMR4 MTMR6 MTR MTRF1L MUCL3 MXD4 MYB MYH11 MYH3 MYLK2 MYO10 MYO19 MYO1E MYO6 NAA15 NAAA NACC2 NANOG NAP1L5 NAPEPLD NAPG NAV1 NAV2 NAV3 NCOA2 NCOA3 NCOA7 NDC80 NDE1 NDRG4 NDUFA10 NDUFC2 NECAB3 NECTIN2 NECTIN4 NEDD4L NEIL2 NEK2 NEK3 NET1 NETO1 NFIA NFIB NFKB1 NFYB NHERF1 NIBAN2 NIF3L1 NINJ1 NKX2-1 NKX2-2 NLGN4X NLRX1 NMRK1 NOP16 NOS2 NOTCH2 NOTCH4 NOX5 NOXA1 NPAT NPFF NPM1 NR0B1 NR1D2 NR3C2 NR4A2 NRF1 NRN1 NRTN NSD3 NSFL1C NUDT4 NUF2 NUMB NUP35 NUP37 NUP50 NUP98 NUS1 NUSAP1 OAZ3 OCA2 ODAD2 OGA OGT OIP5 OLIG1 OPA1 OR4N4 ORC1 ORM2 OSBPL10 OSBPL6 OTUD1 OTUD6B OTX1 OVOL2 OXGR1 OXR1 P2RY2 P4HA2 PADI1 PAEP PAFAH1B1 PAGE4 PAIP1 PALMD PANK2 PAQR4 PAQR8 PARD6G PARP14 PARP8 PARP9 PASK PBK PBX1 PBXIP1 PCBP2 PCDH8 PCDH9 PCDHB12 PCLAF PCNA PCSK4 PDE5A PDGFA PDGFRA PEG3 PELI2 PER1 PEX13 PEX6 PGAP4 PGBD5 PGM3 PGPEP1 PHACTR3 PHF2 PHF21A PHF6 PHKA1 PHKG1 PHLDA1 PHLDB2 PIERCE1 PIF1 PIK3C2B PIM3 PITPNB PITPNC1 PKIA PKMYT1 PKNOX1 PLA1A PLA2G12A PLAG1 PLAGL1 PLAU PLCL2 PLCXD1 PLD1 PLEKHA1 PLEKHA5 PLEKHF1 PLEKHG3 PLK1 PLK3 PLK4 PLPP2 PLSCR4 PMAIP1 PML PNKD PNMA3 PNPT1 PNRC2 POLD3 POLG2 POLR1F POTEG PPARGC1B PPFIA4 PPIE PPM1D PPM1F PPP1CB PPP1CC PPP1R16B PPP1R3E PPP1R9B PPP2R2A PPP2R5C PPP2R5D PPP2R5E PPP3CB PPP3CC PPP4R4 PPP6R3 PRADC1 PRAF2 PRC1 PRDM10 PREX1 PRICKLE2 PRIM1 PRKAA1 PRKAA2 PRKCB PRKCE PRKD1 PROCA1 PROX1 PRPF18 PRPS2 PRRX2 PRSS16 PRSS35 PSAP PSCA PSD3 PSG2 PSIP1 PSMC3IP PSMD11 PSMD7 PSRC1 PTEN PTGR3 PTGS2 PTHLH PTK2 PTP4A1 PTPN12 PTPN13 PTPN18 PTPN2 PTPRE PTPRR PTTG1 PTTG1IP PTTG2 PURA PVALB PWWP3B PXK PYGO1 RAB11FIP1 RAB1A RAB26 RAB27A RAB31 RAB35 RAB39B RAB3IL1 RAB4B RAB8B RAB9B RABGEF1 RABIF RABL3 RAC2 RACGAP1 RAD1 RAD21 RAD23B RAD51 RAD54L RALBP1 RAP2C RAPGEF6 RASEF RASSF1 RBBP8 RBM12 RBM14 RBM15 RBM17 RBM6 RBMS3 RCBTB1 RCBTB2 RCOR1 REC8 REEP4 REEP5 REL RELCH RERG RFC1 RFC2 RFC4 RFX3 RFXAP RGS12 RGS16 RGS17 RGS3 RHEB RHOB RHOBTB1 RIMS4 RIN2 RIPOR2 RMI1 RND2 RNF103 RNF114 RNF144A RNF144B RNF152 RNF26 RNF4 RNF41 RNF8 RNPS1 ROR2 RORA RORC RPA3 RPIA RPL28 RPS6KA5 RPS6KB1 RRAD RRM2 RRS1 RSBN1 RSPH3 RSRP1 RTKN2 RTL8C RTN4R RTP4 RUNX1 RUVBL1 RWDD2A SAC3D1 SACK1C SACK1D SACS SAMD9 SAMD9L SAP30BP SAPCD2 SATB1 SAXO6 SCN5A SDC1 SDCBP SDHAF3 SEC14L1 SEC22A SEC62 SEL1L SELENOP SELENOS SENP6 SERBP1 SERP1 SERPINH1 SERTAD3 SESN2 SESN3 SESTD1 SF1 SF3B1 SFPQ SFRP4 SGO1 SGO2 SH3BP2 SHCBP1 SHLD2 SHMT1 SHOX2 SIGLEC6 SIX4 SKA2 SKA3 SLBP SLC16A7 SLC1A1 SLC1A3 SLC1A5 SLC22A23 SLC25A16 SLC25A21 SLC25A24 SLC25A27 SLC25A29 SLC25A40 SLC25A5 SLC2A12 SLC2A4 SLC2A4RG SLC35E3 SLC38A2 SLC39A8 SLC45A3 SLC4A11 SLC4A4 SLC4A7 SLC7A2 SLCO1B3 SLCO2A1 SLCO4A1 SLF2 SMAD6 SMARCA2 SMARCC2 SMC4 SMCO4 SMPD1 SMPD3 SMPDL3A SMTN SNAP23 SNAP29 SNAPC1 SNCG SNRPN SNX10 SNX21 SNX22 SOAT2 SON SOX2 SP1 SP3 SP8 SPAG1 SPAG16 SPAG5 SPAG9 SPATA19 SPATA9 SPIN3 SPIRE2 SPON2 SPP2 SQLE SRCAP SRD5A2 SRPK3 SRRM2 SRSF1 SRSF2 SRSF5 SSBP2 ST6GAL1 ST6GALNAC2 STAM2 STAR STARD8 STK17B STK38L STON1 STX6 STXBP2 SUDS3 SUN2 SUPT7L SURF6 SUSD6 SYNCRIP SYNE1 SYNE2 SYNJ2 SYT15 SYT9 SYTL4 TACC1 TACC3 TAF15 TAF1A TAF1B TAF4 TAF7 TAF8 TAMALIN TASOR TBC1D22A TBC1D5 TBC1D8 TBL1Y TBL2 TCEAL7 TCEAL9 TCF19 TCF3 TCFL5 TCIM TCIRG1 TDP1 TECPR2 TENT2 TENT4A TENT5A TES TGFA TGFB3 THAP7 THAP8 THBS2 THOC2 THOC5 THUMPD2 TIFA TIGD5 TIMM17B TIMM23 TJP1 TLK2 TLNRD1 TLR3 TLR6 TM4SF1 TMC8 TMEM121B TMEM138 TMEM167B TMEM217 TMEM243 TMEM254 TMEM47 TMPO TMTC1 TNFAIP1 TNFAIP2 TNFAIP8 TNFRSF25 TNS2 TOB2 TOMM20 TONSL TOP1 TOP2A TOP3A TOR3A TP53INP1 TP53RK TP53TG3 TP73 TPBG TPPP TPX2 TRABD TRAF1 TRAF3 TRAF6 TRAK2 TREX1 TRIB1 TRIM2 TRIM36 TRIM40 TRIM43 TRIM45 TRIM52 TRIM56 TRIM59 TRIM68 TRMT10A TROAP TSC1 TSC22D3 TSEN54 TSLP TSPAN5 TSPYL4 TTC16 TTC39B TTK TTPA TTYH2 TUBA1B TUBA1C TUBD1 TULP3 TULP4 TUT1 TXNRD1 TYW1 U2AF2 U2SURP UAP1 UBAP2L UBE2C UBE2D1 UBE2D3 UBE2G1 UBE2N UBE2S UBE3A UBOX5 UBQLN1 UBQLN2 UBR5 UBR7 UBTF UBXN8 UGT8 UHRF1 ULK1 UNC119 UNG USP18 USP37 USP43 USP45 USP47 USP51 USP53 USPL1 UST UTP3 VANGL1 VIPR1 VMP1 VPS29 VPS37D VRK1 VSTM4 WASL WDHD1 WDR1 WDR26 WDR3 WDR36 WDR45 WDR77 WEE1 WFDC12 WFS1 WIPF1 WSB1 WTAP WWOX WWTR1 XCL2 YEATS4 YIPF5 YPEL2 YPEL4 YTHDF2 YWHAZ ZBED3 ZBTB11 ZBTB14 ZBTB21 ZBTB25 ZBTB7A ZC2HC1A ZC3HAV1 ZC4H2 ZDHHC14 ZDHHC23 ZFAT ZFPM2 ZFTRAF1 ZFYVE1 ZHX2 ZHX3 ZIC3 ZMAT3 ZMYM1 ZMYM2 ZMYND19 ZNF106 ZNF107 ZNF134 ZNF135 ZNF165 ZNF182 ZNF202 ZNF207 ZNF214 ZNF22 ZNF226 ZNF24 ZNF26 ZNF264 ZNF267 ZNF324 ZNF33A ZNF395 ZNF429 ZNF467 ZNF480 ZNF484 ZNF514 ZNF519 ZNF548 ZNF561 ZNF572 ZNF580 ZNF587 ZNF589 ZNF610 ZNF614 ZNF620 ZNF621 ZNF644 ZNF71 ZNF711 ZNF75D ZNF8 ZNRF2 ZRANB2 ZRANB3 ZRSR2 ZSCAN16 ZSCAN32 ZSCAN5A
Column: oncotarget-06-19528-s004.xlsx-g1s_down_txt-ABHD4
Caption: genes (Fig. 3B). In addition, G1/S- and G2/M (G2)-related genes decreased significantly (Fig. 3C, **Supplemental Table S3**)

Paper: PMC4637303
